Paper: PMC10943581 (part 1 of 4)
Gene lists read by software from the paper's tables and supplementary files (Rummagene). Names were converted to human gene symbols, whatever the organism studied; row order is not kept.

Column: main.nxml-Table_1-cis-Protein
Genes (23): COMT SELP CA5A FLT4 LEPR F2R SLAMF7 AKR1B1 CA3 TXNRD1 IL2RA IGF2R CD38 CA6 DPP4 LAG3 PDGFRA FLT3 IMPA1 PDCD1 NECTIN4 CD274 CA1

Column: main.nxml-Table_2-cis-Protein
Genes (36): MPIG6B IRAG2 STK11 PPIB PDLIM7 CRKL MNDA PLPBP NCK2 CORO1A SRP14 VTA1 LAT2 LYN TRIAP1 PPP1R2 ANXA4 DAB2 TGFBR2 SNAP23 CDC37 AHSP VPS53 CXCL3 CASP2 HBEGF STX4 EPCAM CDKN2D METAP2 MESD TMSB10 PPME1 MAP3K5 FYB1 TBCB

Column: mmc2.xlsx-Table_S1-Table_S1_List_of_1_463_Olink_protein_targets_related_to_Figures_1-2
Genes (1454): KLK12 LEPR FUT8 LYPD8 LILRB4 IL32 TGFB1 FXN MAPK9 ERBB4 PLAUR SCGB3A2 KIR2DL3 ATP6V1F IKZF2 AKR1B1 RASSF2 CD163 HSP90B1 DKK3 GCNT1 QDPR CNPY4 C1QTNF1 PILRA CCL13 MSTN CORO1A APEX1 HAVCR1 CTF1 KLK11 IMPA1 CTSB SCARB1 CD59 AKT3 CCL24 PPIB BAG6 PDP1 DIABLO GSTA1 OBP2B IGF2R SFTPD MMP12 KLK1 ICAM2 FAM3C APRT BGN AGXT ALCAM KRT14 UMOD C2 CCL15 IL17RB HMOX2 COMP TRAF2 ENG RRM2B TACSTD2 RELT SPRY2 SPINT2 VAMP5 SIT1 NCLN RAD23B NTRK2 PFKFB2 GFRA2 IL1B APLP1 VEGFC SLC39A5 THPO NTRK3 TGFBR2 ARHGEF12 S100P SEPTIN9 BCAM TNFSF13B MFAP5 GOLM2 NUCB2 MATN2 RET CPA2 IGSF3 CXCL9 PLXNB2 LAYN ARHGAP1 TNR CRISP2 KLK14 DRAXIN PTPRS CTSL BCAN THBS2 HNMT RBP5 CRELD2 DPEP1 CRLF1 BST1 MASP1 SLAMF6 IL24 ARTN SPOCK1 FURIN FOLR1 IQGAP2 NCAN SLAMF8 CFC1 IL20RA ANKRD54 GSAP FABP1 HMBS RASA1 PDCD1LG2 IL12B CCL7 CRHR1 ENO2 STX4 S100A12 IL11 TFPI UXS1 LILRA2 LIF ITGAM CNTN3 CCL14 PLA2G1B PTPRF NCS1 VPS53 ADM NECTIN4 CPXM1 NCK2 TEK ATOX1 SORCS2 CD274 SCGN SIGLEC10 NGF CD79B WWP2 MAEA LAIR1 CNPY2 CA3 OPTC CD69 KIFBP NPPB TSLP RGMA GGH CD200 ACAN PDGFB TREML2 PLA2G7 VWC2 VCAN LGALS9 OLR1 PSRC1 ABHD14B TFF2 SCARB2 CASP8 NT5C3A PRSS27 MEGF10 LAMA4 PSME1 MMP9 PCOLCE SNAP23 AMN ECE1 STK24 SELPLG VMO1 TIMP3 AGR2 FLT4 ADGRB3 SDC4 ICAM5 CD5 REG3A PBLD ATP5PO STC1 PADI4 CEP20 IL33 EPHA1 PLA2G10 METAP1 PXN ANXA4 TPPP3 AGRN VSIR BAG3 STXBP3 MOG CSF1 AHCY MESD SIGLEC15 CHRDL1 HGF ANGPTL4 CEACAM21 ANXA3 CNST CHEK2 PIGR TXNDC5 DPP10 ILKAP CCL21 HNRNPK YES1 SORD CXCL13 PDGFC CEACAM3 CDH3 CDH2 SCRN1 CCL4 CTRC RGMB PIK3AP1 RTN4R CCL11 DCN C4BPB IGFBPL1 DCTN1 TANK SERPINB6 HSPA1A TSPAN1 GAL EFNA1 IFNGR2 FKBP1B ARSB NOTCH3 EBAG9 IDS PAG1 PPM1A TYRO3 GUCA2A TNFSF13 GUSB ICAM3 IL17RA IL2RA SESTD1 SRPK2 IRAK1 MPI SERPINA12 BST2 IFNGR1 CD302 DBNL DPP6 PKLR EPHX2 EIF4EBP1 CXCL6 CCN2 FKBP5 LY6D FETUB PHOSPHO1 PRDX5 LILRB2 NRTN LTA IFNLR1 MPHOSPH8 LAG3 SIGLEC9 NXPH1 LTO1 LILRB1 TIMP1 WARS1 IKBKG NAMPT HLA-E SLAMF1 VSIG4 S100A16 CXCL8 GALNT2 IGFBP2 CD22 CHI3L1 REG1A SCARF2 TNFRSF1B CEACAM1 COMT IL15 CDSN CD200R1 NOS1 CARHSP1 BCL2L11 ISM1 PRTFDC1 PTGDS ADAMTS13 SEMA4D LTBP2 SEMA4C ITM2A GAS6 KLK13 WASF3 CX3CL1 METAP2 AHSP RARRES1 HPCAL1 CDKN2D PSMA1 SERPINB5 ANXA11 TCL1B CPE NRP1 THY1 RETN HBQ1 PREB ADAMTS16 CD48 CXCL5 FABP5 HGS IL17D JCHAIN CES3 GALNT3 SRC S100A4 BTN3A2 AKT1S1 MANF IVD CD99L2 CGREF1 ERP44 HARS1 IL17A ING1 HS3ST3B1 GSTP1 RARRES2 SDC1 TBCC PRKAR1A KYAT1 ESAM MMP8 DFFA APOH FAP ARID4B CST5 ANGPTL2 CTSH IL18R1 DLL1 FGF5 HYAL1 SORT1 CD46 CA13 CNTN4 MAP4K5 GALNT7 ITGAV FGF19 ITGA6 TNFRSF4 KITLG MAPT ACVRL1 NTF3 IL36R AARSD1 DDAH1 NDRG1 SERPINB8 CLC LYAR RBP2 ALDH1A1 FST FGF2 HSD11B1 FES PLA2G15 LDLR REG1B ENTPD6 PCDH17 CRACR2A STAMBP CDH5 COL4A1 PTEN F9 CAMKK1 TNFRSF10B TNC DTX3 CBLN4 CALB1 SPP1 TMSB10 SLAMF7 GFRA1 RNASET2 NUDC IL2RB ANXA10 FSTL3 PPP3R1 VWF SERPINA9 PSMD9 CTSO NEFL HSPB6 CPVL HDGF CANT1 ARHGAP25 MIF ADAM23 PLIN3 ANGPTL1 SUGT1 DAPP1 MUC16 CA1 TNFRSF10C GPKOW DARS1 TNFRSF21 FGFR2 YTHDF3 CHIT1 IL17F EPCAM CLUL1 CHL1 MARCO STK4 TNXB KIT TPSAB1 ANGPT1 OMG TNFRSF13C FHIT DDC HEXIM1 AZU1 ITGB1BP1 CLSPN CPA1 CRX AFP ASAH2 PDGFRA CCL26 SF3B4 FBP1 TNFRSF12A FUCA1 DNAJB1 PVALB PSMG3 KRT5 DCBLD2 HK2 SMOC1 PM20D1 CCL28 COL9A1 C1QA CNTN2 FYB1 SIRPB1 TCN2 PAPPA CEBPB SSC5D ENPP5 GPC1 CPB1 IL18 IFNG TNFRSF14 MMP10 LILRA5 KLB CD109 MUC13 PQBP1 EDA2R CD244 IL10RB DOK2 HPGDS PCSK9 FEN1 PRDX6 CA6 DKKL1 CD209 CD6 GRPEL1 REG4 LAT2 CLEC1A P4HB LXN IL33R IL6ST FCAR AGR3 LILRB5 MZB1 GLO1 F2R CD300LG LGALS4 KCNIP4 ADAMTS8 ODAM KIRREL2 PROC DCTPP1 TIGAR VPS37A CD40 SCARF1 NINJ1 FRZB CCN1 RSPO3 ULBP2 EFNA4 VIM TFPI2 AMY2A TNFRSF11A TFRC PLA2G4A CXCL1 CD14 DPY30 MCAM CLEC11A TNFRSF13B CTSZ CTRB1 PECAM1 SEZ6L2 STX16 CCS SELE SOST EDAR CD177 LBR CXCL12 MLN SLC16A1 BMP6 AIFM1 ARG1 CREG1 OSCAR LTA4H MAGED1 DCTN6 LY9 DNAJA2 MSMB CCL27 XCL1 ENPP2 CD58 VEGFA UBAC1 IL13 SCP2 GLRX LEP FABP4 CCL23 MIA TNFRSF1A CD55 PTPN6 ATP6AP2 TBCB AOC1 DNAJB8 FCER2 EIF4G1 SMPDL3A FGR ITGB7 ANPEP MDGA1 NUB1 PTK7 DPT PSIP1 NOMO1 NFKBIE PTN CHGB PTPRN2 ASGR1 EREG CCL5 XPNPEP2 SMOC2 ARSA NMNAT1 ANGPTL3 DCTN2 RBKS EPHA2 PRTN3 RUVBL1 ROR1 F7 AMY2B MSR1 GZMH IL1R1 IL6 PGLYRP1 SPINK5 PILRB GCG FOXO3 COPE FLI1 RCOR1 OGN AIF1 SPON2 GPA33 CCL17 TBC1D23 PI3 ITGB6 GSTA3 APBB1IP CD33 MET KRT18 CD160 IDI2 PRSS8 LAP3 ITGB1 CNTN1 SMAD5 CRADD S100A11 CXCL16 SERPINB9 ALDH3A1 HTRA2 CDHR2 F11R RP2 L1CAM IL34 TNFSF11 LRP11 MPIG6B PGF SMPD1 ITIH3 CD99 IL10 PON3 IL20 GNLY BMP4 VWA1 BPIFB1 GLOD4 ENTPD2 NADK PRDX1 BLMH MERTK NPTN GHRHR ADGRG2 COL18A1 ATP6V1D SLITRK2 NBL1 LTBP3 PLTP CSTB ABL1 RWDD1 LGALS3 TLR3 ADCYAP1R1 HSPB1 CR2 SUSD1 SEZ6L TNF PPME1 PRKAB1 SULT2A1 ERBIN VTA1 LPCAT2 TNFRSF9 KIR3DL1 MDK NECTIN2 ANXA5 ACP6 NPY HAO1 SFTPA1 FABP9 IGSF8 ZBTB17 CPPED1 IRAK4 LRRC25 CLMP GMPR AMBP CRIP2 XG PSPN ADAM8 TAFA5 NID2 FABP2 TGFBI ACOX1 CNDP1 JAM2 SEMA7A SIRPA MNDA SULT1A1 MMP7 FCRL2 C2CD2L PADI2 SCG3 AGRP PODXL CCN3 CXADR CST6 RANGAP1 NFATC3 NOS3 CD93 IL5RA FCRL1 FCRL6 BLVRB CALB2 GRAP2 IL12RB1 CDHR5 VNN2 BOC IL16 DRG2 CBLIF CD300LF GZMB DUOX2 ANGPTL7 IRAG2 CDC27 TCL1A TGM2 HMOX1 FGF23 THOP1 TFF1 CDH6 PTH1R TRIM5 CD207 LAIR2 SEMA3F GHRL GP6 BSG NME3 PRTG SPARCL1 CHAC2 MANSC1 PDLIM7 MYO9B TST SPINT1 CRTAC1 RAB6A CD63 PSG1 PDCD6 PLAU CXCL11 CA14 TP53 DKK1 RSPO1 CEP164 BAX SSC4D STAT5B PARP1 CD34 TIMD4 MAD1L1 ISLR2 GFRA3 PPP1R2 SPINK1 TBC1D17 SNX9 INPP1 IGFBP7 EPS8L2 ITGA11 FLRT2 IL15RA FADD LPL CTSD LAMP3 TNFSF10 FOLR3 CASP10 CCL19 CEP85 EPO SERPINE1 AKR1C4 PMVK MMP1 IFNL1 COX5B SHMT1 CLEC4A ADAMTS15 ATXN10 GLT8D2 GYS1 CD70 POLR2F CD84 FAS MEPE GPR37 ANG MTPN BTN2A1 IL4 SIRT5 ST3GAL1 FKBP4 CD38 IL13RA1 ROBO1 ART3 NFASC CRKL CA4 FABP6 CST7 TXLNA MGLL ADGRE5 LCN2 CC2D1A LSM1 SUMF2 AMBN TPT1 BTC PSME2 CLEC10A TNFRSF10A VAT1 TIE1 RILP KLK8 GPNMB DDR1 MEGF9 AOC3 B4GAT1 DSG3 IDUA CRTAM SOD1 CDNF FLT3 CCL16 CDCP1 HBEGF CALCOCO1 AK1 CDH17 BCR RNF41 PEBP1 PRKRA PNLIPRP2 IL19 ITGB2 NPTX1 PLIN1 DAB2 SUSD2 ADH4 CD40LG SIGLEC1 GDNF CD74 MZT1 FCGR2A LYN C19orf12 CD27 PTS PTPRM ICAM4 CD8A AREG CXCL17 PTPN1 LGALS8 NUDT2 DUSP3 NCAM2 WASF1 FCGR3B PDCD1 NPM1 ALPP IL18RAP SPINK4 DSC2 MYOC PAEP ENO1 SIGLEC7 FGFBP1 VSTM1 PRCP FOSB DBI IGFBP6 KLRB1 DPP4 ERBB2 LRIG1 ROBO2 SH2D1A LBP KYNU SSB RAB37 GFOD2 TBC1D5 CA2 ACAA1 PNPT1 OXT CDH1 FMNL1 SERPINA11 MAX KLK6 CCL2 LAT ST6GAL1 QPCT IL22RA1 CLSTN1 PLXNB3 PRDX3 TNFRSF19 GRK5 CNTNAP2 TYMP CDHR1 MMP3 ADAM22 KRT19 CERT1 THBD ARNT HSPG2 IL3RA AXL FCN2 CLIP2 ITGB5 DLK1 ITGA5 TNNI3 SLITRK6 PROK1 IGF1R ELOA JUN RHOC NAAA PLAT ACTA2 BRK1 RAB6B HLA-DRA EIF4B CGA TBL1X CASP2 NRP2 AGER KLK10 MILR1 IL2 GGA1 CD4 CD83 PPP1R12A IL4R ICA1 TFF3 NUDT5 CD2AP SH2B3 CD300C CDH15 IL1RN NSFL1C USP8 CD276 PRELP CA5A MAP3K5 GP2 B4GALT1 IL6R AMIGO2 BID CDKN1A LIFR CEACAM5 TARBP2 LSP1 BANK1 WNT9A MVK CCL20 MITD1 REN MRPL46 SIGLEC6 NPPC IGFBP4 GFER DGKZ COL6A3 CA11 OSM PVR VASN MATN3 TGFA GOPC NCR1 CLEC4C TPP1 SPINK6 CETN2 BACH1 NPTXR SLIT2 EZR SRP14 PPY ATG4A CA9 HYOU1 ACY1 CCL22 PLA2G2A DAG1 RABEPK DSG4 NFATC1 ADA LY96 CD1C CLEC4D GZMA PODXL2 TRIAP1 FCRL5 ZBTB16 SCG2 CDC37 MFGE8 CES2 LGMN SFRP1 CSF2RA CPM SETMAR ADAM15 VSTM2L STK11 FCRLB PON2 USO1 PRKCQ GKN1 DKK4 CHRDL2 CIAPIN1 PARK7 PDGFRB RTBDN CXCL3 EFEMP1 ENTPD5 LY75 TRIM21 DPEP2 TPMT HEBP1 WFDC2 IGFBP3 CCL18 FKBP7 PAK4 CNTN5 FOXO1 TXNDC15 TJAP1 MSRA FASLG HCLS1 GP1BA CLEC14A PFDN2 CEACAM8 PDGFA EGFL7 EPHA10 TINAGL1 NOTCH1 NELL2 IL1RAP IGFBP1 FMR1 FCGR2B PLXNA4 ESM1 TNFRSF11B TIA1 CRH TMPRSS5 CCL25 IL17C TIMP4 GGT5 TGFBR3 CLSTN2 CKAP4 FIS1 LPO OMD CTSC CCN4 LHB EGLN1 CCN5 LTBR ITGB1BP2 SMARCA2 DSG2 RNASE3 RRM2 CA12 GALNT10 IL10RA FLT3LG PAMR1 TNFSF14 GFAP CTSF CTSV MB AMFR ICOSLG SOD2 STX6 FGF21 NT5E TNFRSF6B CST3 CASP1 WAS CTSS TACC3 DNMBP HAVCR2 CRIPTO FUS STC2 INPPL1 SKAP1 GH1 ADGRE2 TDRKH VCAM1 BIRC2 WIF1 FOLR2 CSF3 ACTN4 CDON DNER PTX3 KDR SFTPA2 SIAE SERPINB1 SLC39A14 CEP43 GNE DNPH1 PRL CHMP1A ENAH GRN TP53INP1 IL5 TXNRD1 MGMT NDUFS6 NCF2 SIGLEC5 GBP4 GDF2 NELL1 MCFD2 COL1A1 SELP WFDC12 CCDC80 SMAD1 PRSS2 PIK3IP1 FLT1 CLPP TMPRSS15 CXCL10 LACTB2 CLEC6A AXIN1 MSLN NRCAM IPCEF1 EGF NID1 PAM BIN2 VTCN1 FAM3B COLEC12 EGFR GBP2 MPO KLK4 XRCC4 SCLY CES1 CELA3A KLRD1 LHPP ADA2 EDIL3 KEL PDCD5 BAIAP2 LYPD3 NTF4 EIF5A NCAM1 LYPD1 WFIKKN1 DCXR METAP1D RIGI ADGRG1 APP IL1A IL7 NBN SCAMP3 CCL8 CLPS NPDC1 ICAM1 MED18 CLEC7A CAPG SCARA5 MAP2K6 PLXDC1 SLC27A4 CASP3 TREM2 LGALS1 SNCG PLPBP BAMBI CRIM1 ACP5 CXCL14 TNFAIP8 CCL3 CD28 STX8 KAZALD1 PEAR1 THBS4 OSMR IL18BP ERBB3 TNFRSF8 CD300E SAMD9L PCDH1 SPON1 FCRL3 CLTA SIRT2 APOM CLEC5A VASH1 GDF15 ATP5IF1 SCGB1A1 PPCDC GLB1 LRP1 WFIKKN2 RABGAP1L VEGFD CRNN TSHB STIP1 SPARC SNAP29 MFAP3 CD164 ATF2 CLEC1B CRHBP FXYD5 IL7R ENPP7 LRPAP1 HAGH CLEC4G OGFR DPP7 TNFSF12 MEP1B ANGPT2 F3 MAVS EPHB6 IL1R2 SKAP2 LRRN1 GH2 MMP13 LEFTY2 EPHB4 ACE2 PPP1R9B HS6ST1 RGS8 CCT5 GGT1 MME LAMP2 DECR1 CALCA INHBC GPC5

Column: mmc3.xlsx-Table_S2-Unnamed_1
Genes (1264): FOLR2 SCG3 HAO1 B4GALT1 ROBO1 CD4 CNPY4 LGMN GFRA2 ITM2A GAS6 PILRB PPP3R1 CD99 NCF2 CPPED1 CEACAM5 FCN2 SEZ6L SFRP1 CD8A PHOSPHO1 MOG PROC CD5 F9 ATG4A CD177 DSC2 ANGPT2 CST6 SCP2 HEBP1 IL2RB SIRT2 EPCAM SPP1 PPM1A CDHR1 VCAM1 DNAJB1 MPI ASGR1 SLAMF1 KLK10 CTSL MEGF9 LY75 CLUL1 MZT1 BOC LPO FKBP1B PECAM1 GH2 DTX3 SOD2 RBKS FST CD27 IL6 COLEC12 PDGFRA RILP IL2 F2R CRIP2 ANKRD54 RAB6A REG4 RRM2 LILRB4 STX8 BCAN TDRKH QDPR PAM CDC27 IL7R WARS1 DSG3 MAP4K5 ALDH1A1 EGLN1 CD302 IGFBP1 HMOX2 SAMD9L TNC EPS8L2 FURIN S100A11 OXT DPP10 HSP90B1 SDC1 HGF CD83 GFAP STX4 CD300C ISLR2 PDCD1 SMPD1 POLR2F KYAT1 ROR1 IL19 IL10 RWDD1 FSTL3 NCK2 ART3 PDCD5 SPARC ODAM CD40 CCL18 ICA1 CTSV CXADR RARRES2 CSF1 AGRN TIMP1 CD63 FLI1 DRAXIN STIP1 PGLYRP1 NUCB2 ITGA6 PLAT PPIB ANG STX6 IL17RB INHBC MAX TACC3 IL18R1 NPDC1 SERPINB5 RGMA METAP2 LCN2 CLEC11A AKR1B1 GAL FABP2 HSPB6 LAYN SPINK6 FOLR1 ENPP7 CHRDL1 LXN KIT AKT3 AOC3 GLB1 IL1R2 CHEK2 ADH4 USP8 CDHR5 LAMP3 CD300LG SLITRK2 S100A4 STAMBP CASP8 PSRC1 LTA PLXNB2 REG1B PCDH17 SIT1 GSTP1 DAPP1 CA1 LRRC25 TNFRSF8 ALCAM CCL22 MIF MATN3 ITGB6 PAK4 LILRB5 FOXO1 BACH1 CST7 DPP6 ADAMTS15 CD70 GZMH NFATC1 FLRT2 SIGLEC7 FMNL1 CPB1 ICAM3 GUSB FCAR CD28 CAPG AMBN RAB6B TGFA LIFR PARK7 REN FGR LPL CD209 PLA2G2A KLK6 KRT14 GFRA3 SKAP1 HDGF ADGRG1 GLO1 CIAPIN1 C1QA NTRK2 GLRX CR2 KEL HNRNPK DLL1 PVALB TNF ATXN10 MMP9 PTPN1 PRSS8 FUT8 SCAMP3 ATP6V1D PGF TNFSF10 GCG CDKN2D TBCC LILRA2 AMN MAD1L1 AARSD1 AK1 AMBP PLA2G7 CD274 NFASC PAG1 PODXL DCTN2 IL5RA KLK4 SMOC1 NXPH1 EDA2R ASAH2 TNFRSF11A HGS GALNT2 ANGPTL3 GFER TMSB10 PLA2G4A CD48 EPHA2 HLA-DRA CKAP4 ERBB3 CRLF1 AIFM1 PTGDS CD59 CASP2 PLIN1 MNDA ADAM22 TMPRSS5 IFNGR1 ITGB1BP1 AIF1 SERPINB6 PSMG3 EIF4G1 PKLR CA6 IFNGR2 LRPAP1 CRTAM MAPT IRAK1 ANXA5 SESTD1 F7 CLIP2 COL1A1 CSF3 ARHGEF12 HSPA1A LY6D IGFBP2 PLPBP THBD CD34 TFPI2 HCLS1 IPCEF1 AZU1 CD207 THOP1 CLEC5A INPPL1 GFRA1 LAG3 CRTAC1 L1CAM ING1 GOLM2 ARID4B NT5E ADA2 BIRC2 CEACAM8 TACSTD2 ADAMTS13 CRNN BCR DCTN1 SELE TXNRD1 CCL28 CXCL10 CASP3 NBN FCER2 MDK PEBP1 EPHX2 RABGAP1L HTRA2 PLA2G10 ARSA CSTB MAP2K6 NAAA GSTA3 ISM1 METAP1D WWP2 EPHB6 AGRP CERT1 TPT1 RGMB GNLY CTF1 SEMA7A CLEC10A NUDT5 FOXO3 MITD1 TNFRSF10C ERBB4 IL1RN ADCYAP1R1 CHMP1A FCRL6 TNFRSF19 LILRB1 EGFL7 CRHBP BRK1 SCARB2 JAM2 CD46 EIF4B IFNL1 MMP7 CBLIF ERBB2 CCL24 ITGAV FBP1 NECTIN4 PPP1R2 AMIGO2 RAB37 CDNF MMP1 KLK12 PTX3 OMD PRDX6 COMP LAT2 CA11 CD55 DLK1 IL18BP LBR DDC IGF2R LACTB2 MAP3K5 KIFBP CELA3A PRCP RBP2 CD33 ITIH3 F3 SPON1 BANK1 CD163 PSMD9 COL6A3 STK24 CCL17 MYO9B IL12B TYMP FGFBP1 TNFSF12 PMVK LTBP2 CST3 RP2 CTSC CPA1 CDH6 HAGH SPINT1 TNFRSF6B FHIT SERPINB1 CNTNAP2 LHPP FMR1 NECTIN2 STX16 ANGPT1 LEP MMP3 AMY2A GPKOW PLA2G1B ST6GAL1 SKAP2 CTSH DKK3 ATP6AP2 CCT5 FCRL2 EPHB4 FGFR2 CTRC DNMBP CXCL6 GDF2 NME3 COMT GBP2 ICAM1 FES C2CD2L AMFR AGR3 DOK2 CD14 PRDX1 ARNT ITGA11 CCS USO1 IL6ST CDH17 IDUA ANXA3 REG1A CCL8 HPGDS NCAN AKT1S1 ACE2 CDSN ARHGAP1 ADGRB3 IL10RB NOTCH3 HNMT CD200 MB VAT1 CNTN4 DECR1 MUC13 KRT18 VEGFA ENAH TBC1D23 SMAD5 FGF19 GYS1 IL16 GPA33 CALB1 PTN IL32 SNAP23 FEN1 CXCL5 C19orf12 MMP12 SERPINA11 ICAM5 PSME2 LYN NRCAM STK4 LRRN1 MRPL46 DARS1 LTA4H ANPEP CTSF BID RSPO3 IGFBPL1 GZMA ADAM8 BAG6 DNER NUB1 FAP PNPT1 C4BPB DNPH1 SSC4D SIGLEC1 AXL CNST SFTPA2 PRTFDC1 CLEC14A IL33 MARCO PSPN RHOC NCLN KYNU IRAK4 SERPINE1 PRKAR1A CEP43 DPEP1 FKBP4 CNTN3 CDH5 SELP EPO PDLIM7 DPT AREG EZR PIK3AP1 IL5 C2 CPE CD79B FLT3 SOD1 AMY2B ADAM23 LGALS3 CLEC6A THBS4 PFKFB2 NOS1 LEFTY2 ATOX1 NFATC3 TBC1D5 CD164 SLITRK6 PSG1 MFGE8 CA4 AGR2 APOM CFC1 C1QTNF1 PREB KIRREL2 IDI2 NPTXR TFPI CRHR1 MERTK MAPK9 SERPINB9 HBQ1 CEP85 KLRB1 PLXNB3 CD99L2 CD84 GRPEL1 DKK4 FGF21 SFTPA1 ATP5PO PPP1R9B FABP6 EBAG9 TNFRSF14 CANT1 PRSS27 SCGB1A1 EPHA1 NGF SF3B4 PSMA1 BCAM CXCL11 BMP6 CCL4 TNR HMOX1 LYAR MSR1 NRP2 ROBO2 FGF23 CGREF1 HYAL1 EFEMP1 TGFBR3 SIGLEC10 GKN1 MZB1 TNFRSF13B SCGN JUN PEAR1 SLAMF7 HARS1 SPON2 PADI4 ENTPD6 PAEP PLXNA4 IL1R1 LAMA4 NPY LGALS4 CTSB NAMPT PDCD1LG2 SULT1A1 SCARF1 KIR2DL3 KLK11 SSC5D KLK1 QPCT RNASE3 S100A12 MVK TGM2 GP2 ICAM2 IL13RA1 GH1 SCARF2 SOST CES1 IL17C RELT IL12RB1 CTSD PBLD ABHD14B TXLNA IDS TGFBR2 DNAJA2 CD69 GRK5 FOLR3 THPO LDLR SPINK5 ANXA4 EFNA4 CDH1 GDF15 NELL1 PDGFA FXYD5 PQBP1 PSIP1 CC2D1A CST5 PPME1 SCGB3A2 CCL11 LILRB2 CCL20 VASH1 PON2 BPIFB1 IL33R HSPB1 CTSO GMPR CLSTN2 SERPINA12 NPPC IGFBP6 SIGLEC6 CCN5 MANF CLTA CCL3 NMNAT1 MPHOSPH8 TCL1A CNTN2 APBB1IP CXCL3 REG3A ANGPTL4 EGF CLEC1B CBLN4 MED18 CCL23 PRELP CDHR2 ACAA1 PLIN3 ACTN4 PARP1 SPINT2 SLIT2 MMP13 NID2 TNFRSF9 DCTPP1 LAIR1 BST2 GGT5 LRP1 CCN4 CCL7 IRAG2 MSLN CD6 IL18 OGN CA9 ADGRG2 IQGAP2 TIA1 BST1 ACP6 PTPRF PDGFC CTRB1 CX3CL1 CXCL1 ILKAP RTBDN EGFR ICAM4 MAVS ITGB7 FETUB NCR1 ENTPD5 SEPTIN9 CAMKK1 TNFRSF10A ANGPTL1 LAMP2 IGSF8 CD244 DAB2 KLK14 CLMP EFNA1 HBEGF GALNT3 SETMAR APOH RANGAP1 ARHGAP25 PTPN6 PPP1R12A PIGR PPY FLT4 ATP6V1F SNX9 CASP10 SMAD1 SMARCA2 ENO1 ANXA11 CA13 TIMD4 CCL13 SORT1 CRIM1 IMPA1 ALDH3A1 MSTN IL4 FABP9 CREG1 EDAR DPEP2 TIE1 ANGPTL7 AFP COL18A1 PPCDC CA2 ATP5IF1 GGT1 CASP1 CTSZ MPIG6B IL7 ADGRE2 TEK PCSK9 CRELD2 TIMP3 OSM CDCP1 KDR CEBPB HSD11B1 FLT1 ACY1 SUGT1 SLC16A1 MCAM NPTX1 SLAMF6 FAM3C IKBKG CRADD BAX CDH15 IGSF3 SERPINA9 FXN CLSPN MMP8 GNE CES2 BLVRB CCL19 PRTG LTBP3 PLXDC1 MCFD2 LYPD3 SDC4 NELL2 GPC1 ENO2 KRT5 KRT19 ACVRL1 FABP5 HAVCR2 LAT MME SH2B3 CLEC4G TCN2 GZMB ICOSLG CORO1A CES3 FCGR2B FCGR2A CD2AP CDON OGFR CEACAM1 FKBP5 KLK8 ITGB1 CD200R1 TNFRSF1A SCARA5 ADGRE5 CDKN1A LBP PSME1 NTRK3 TINAGL1 BMP4 TFF3 BTN2A1 TNFRSF21 OSMR NOTCH1 NSFL1C IGF1R ANXA10 ENG DDAH1 DRG2 CLEC4D DIABLO EIF4EBP1 CLEC4A GALNT7 STAT5B LRP11 RNASET2 SEMA3F F11R FUS RETN IL36R IGFBP3 ENPP5 ACP5 MANSC1 TGFBI CLEC4C KLB ITGB5 PRDX3 IFNG PLAU CEP20 CA14 MEPE FUCA1 GUCA2A CD74 PFDN2 CRH RSPO1 GP6 CPA2 NOMO1 CPVL NADK FADD CCDC80 APLP1 TFRC GHRL TNFRSF4 BTN3A2 CD93 LAIR2 FCRL5 BAG3 LRIG1 ELOA CD22 CLPS OLR1 PAPPA BAIAP2 CCN2 ADAMTS8 AXIN1 LILRA5 APRT ERP44 SELPLG ADAM15 CEP164 IL4R KAZALD1 TIMP4 PDGFB SPARCL1 NPPB BGN FRZB NCS1 SRC KCNIP4 RET CDH3 SPRY2 FAM3B HSPG2 IL18RAP SIAE LY9 FCRLB BSG AGER PROK1 PLAUR CD109 JCHAIN CXCL14 LYPD8 INPP1 CD38 DPP7 BIN2 ITGB1BP2 PLTP PLA2G15 TFF1 IL6R CRACR2A NTF3 CXCL8 RAD23B HK2 ALPP RABEPK THY1 ECE1 DDR1 CNTN1 WAS B4GAT1 CCL25 TNFRSF12A DPP4 CCL5 DCXR COL4A1 IL15 GP1BA CHL1 PTPRS DBNL BLMH IL17A ERBIN STK11 CHRDL2 MATN2 CD300LF MMP10 SNAP29 PILRA SLC27A4 SEMA4D SLC39A14 CD160 GRAP2 ACOX1 DKKL1 SIRPA MYOC CPM CHGB LGALS8 CLPP HAVCR1 LGALS1 FABP1 IGFBP7 SMOC2 RIGI NCAM1 DBI TNFRSF11B DCN CNTN5 IL1B FGF5 IL3RA CALB2 PIK3IP1 CD276 HS6ST1 NT5C3A MSMB CALCOCO1 CETN2 ANGPTL2 CRISP2 MLN VASN ITGB2 CXCL17 IL17D TJAP1 CA5A SULT2A1 DKK1 DGKZ AHCY DFFA CA3 DCBLD2 CGA ITGAM SCLY FCRL1 CARHSP1 MASP1 ENPP2 ADA HMBS IGFBP4 GGH PRSS2 ARSB CCL27 NEFL PON3 KITLG OBP2B RRM2B VEGFC CD300E COX5B MEP1B CHAC2 GGA1 TNFRSF13C OSCAR MET LY96 ADM LSP1 RNF41 KLK13 SUSD1 THBS2 ESM1 APP PTPRN2 TNFSF13 OMG SPINK1 ADAMTS16 ACAN CDH2 LEPR SIGLEC5 PI3 SH2D1A CLEC1A DSG2 AHSP EREG DAG1 FLT3LG PTPRM CXCL12 S100P ABL1 FYB1 DSG4 STC2 CCL26 CCL15 MGLL GRN DPY30 HLA-E CXCL16 NBL1 TARBP2 NINJ1 APEX1 MPO ACTA2 CLC AKR1C4 IL1A LPCAT2 DCTN6 PRKRA HYOU1 PCDH1 FIS1 GPNMB TNXB CPXM1 TBCB LAP3 DUOX2 SCG2 PTS CCN3 CCL21 SRPK2 ESAM KLRD1 FCGR3B CHIT1 BAMBI CCN1 CNDP1 NRP1 MESD CCL14 HPCAL1 GOPC EDIL3 IL34 MEGF10 FGF2 FABP4 PDP1 GSTA1 HS3ST3B1 COL9A1 CA12 MFAP5 LGALS9 CHI3L1 PODXL2 ITGA5 CCL2 LTBR P4HB CALCA GLT8D2 NID1 SMPDL3A CD1C TFF2 IKZF2 CDC37 ARG1 GLOD4 GCNT1 IL2RA MIA HEXIM1 CD40LG TRAF2 CD58 AGXT GALNT10 PRTN3 BCL2L11 CRKL TNFSF13B CXCL13 FASLG CXCL9 MSRA PAMR1

Column: mmc3.xlsx-Table_S2-Unnamed_2
Genes (1281): DPT TNFSF13 ITGB1 IL18BP QDPR NUCB2 RGMB HPGDS IRAK4 LAYN ROR1 TNFSF14 PRSS8 TYMP INPP1 EPCAM LYPD8 PAG1 MANSC1 BMP6 SLC39A14 HSPG2 NMNAT1 YES1 SFTPA2 MATN3 SPINT1 RNASE3 CRACR2A HCLS1 NCAM2 SRPK2 RANGAP1 LAP3 S100A4 CNTN1 ADH4 LILRB4 COLEC12 ICA1 IDI2 PIGR TNFRSF19 GYS1 TCN2 RABEPK ANGPTL3 NELL2 TGFA MILR1 EIF4EBP1 PAM LAMP2 FYB1 ICAM4 DCXR CXADR STK24 CCL11 HLA-DRA CHI3L1 TPP1 MZT1 TGFBR3 CRIP2 IGF1R PGLYRP1 TREML2 IL33 MSTN LRPAP1 TRIM21 APOH HYOU1 EGFR GSTP1 CPM APP HS6ST1 LIF APOM IL2RA GGH CDNF PILRB SERPINE1 CD164 PSIP1 PDGFB TBC1D23 DRAXIN LAMP3 CLEC7A GRK5 MEPE SIGLEC6 CD2AP UMOD CLEC5A FES NCAM1 CEBPB CCL18 CCN1 GFRA2 PHOSPHO1 WNT9A CDON IFNGR2 AMY2B FLI1 AZU1 IL1R2 SLC27A4 SSC4D CCL23 FMNL1 ADGRE5 KRT5 EGLN1 CD40LG IL15RA AKT1S1 PPIB IDUA STAT5B OXT BANK1 TFPI2 AKT3 IL16 LCN2 CCL5 FGF19 ALDH3A1 IKZF2 MSRA CLMP GLO1 PEBP1 CAPG LILRA2 FABP6 VSTM2L WWP2 CXCL5 CST6 IL18R1 BIN2 ANXA10 IL6 TFF2 REG3A SLC39A5 PON3 CEACAM1 PRELP CTSZ MRPL46 EIF4B NELL1 STX16 FUS CD40 F9 GKN1 CD48 PTPRN2 SCGB3A2 MCFD2 DAB2 GCNT1 FCRL2 NT5C3A RRM2B VEGFD PLAT FAM3C GPA33 DOK2 RWDD1 MAPT IL10RB WFDC12 PRCP PI3 CCL25 LY96 TGM2 CXCL3 FIS1 FKBP5 DTX3 GLRX IGFBP4 TNFRSF14 CSF1 EPHA1 VASN EPHX2 LGALS8 C2 CEACAM8 GP2 DFFA GLOD4 MFGE8 PON2 RBP5 TLR3 FCAR IL1RN VWF LTBP3 GALNT2 SOST CD93 SMOC2 NADK EDIL3 PPCDC ITGB1BP1 ADGRG2 RTN4R CR2 BAIAP2 PNPT1 PPP1R2 DSC2 DCTN6 CLIP2 FGR P4HB SEMA4D FLT1 CBLIF VSIR OMG EPS8L2 PTPN6 CARHSP1 CASP8 KEL GZMB SKAP1 HTRA2 RNASET2 IGSF3 SCG3 LSP1 GDNF SF3B4 IGFBPL1 CCL28 CES3 METAP2 GRN LAIR1 PPP1R9B PM20D1 CD83 GFRA3 CD244 RABGAP1L MERTK ALDH1A1 TXNRD1 PSME1 HDGF FLRT2 CD22 NFATC1 KLK14 IQGAP2 GALNT3 PRSS2 CD300E HBQ1 FABP4 DPP6 IL6R SCGN PRDX6 CX3CL1 AIF1 MMP13 ANGPT1 CXCL11 GAS6 PEAR1 CALCOCO1 LAT MPO SETMAR PADI2 VMO1 ZBTB17 TNF CA13 SLAMF1 TBCC EFEMP1 IL17RB FABP2 TNFRSF10C GPKOW PSRC1 CNPY4 ATP6V1F MED18 TNFRSF9 CXCL9 PLXNA4 RGMA BMP4 OGFR CTRC STIP1 TYRO3 AK1 FASLG FGF21 BTN2A1 DPP4 NECTIN2 TFF1 ENPP7 SPARCL1 RSPO3 FLT3 SUGT1 SNAP29 SFRP1 PARP1 VIM CD6 LHB SPP1 TNFRSF21 XPNPEP2 SPARC BACH1 CNTN5 CCL24 TMPRSS15 BCAM IL13RA1 MET TINAGL1 DNMBP ICAM1 NAMPT B4GALT1 SERPINB1 TACC3 CST5 PRDX3 CCL21 SLITRK6 KLRB1 EGF THY1 SPINT2 FST THOP1 SERPINA9 SKAP2 HBEGF CREG1 TNFRSF12A CES1 IRAK1 PVALB SFTPA1 FGF5 GDF15 TNFRSF6B COL4A1 DCTPP1 IPCEF1 ANPEP CD74 PXN XCL1 LIFR DCBLD2 RAB6B MYO9B KRT18 FGFR2 GRAP2 CCDC80 FSTL3 LPCAT2 DCN GOLM2 AXIN1 ESM1 OLR1 FOXO3 ITGA6 VNN2 PLA2G7 COL1A1 TIMP4 MAX IL18 LYAR EZR REG4 EIF5A PDGFRA UBAC1 CCL2 FOLR2 GHRL DSG3 PFDN2 LEFTY2 CANT1 IL5 GFRA1 CXCL14 MAP2K6 ADGRG1 CC2D1A CDH2 PRKAB1 PTPN1 FXN ATG4A SHMT1 REG1B C1QTNF1 NFATC3 SIRT2 KLK1 IDS NINJ1 LGALS9 WIF1 AMY2A SEMA3F CEACAM5 NRTN PSMG3 CLUL1 CGREF1 HEBP1 TBCB TNFRSF10A TNFRSF13C BAG3 BPIFB1 PAPPA VSIG4 CDH1 TDRKH PNLIPRP2 LILRB1 CDH15 METAP1D LRIG1 PLAU RAD23B RAB6A LTA4H TRAF2 DNAJA2 PRKAR1A EPO CD79B CD55 CHRDL2 DCTN2 SPINK1 ANGPTL7 ERP44 PTN SERPINB5 ITGB2 PTH1R STX8 MANF COMT APLP1 ZBTB16 PLAUR HSPB6 AFP TNNI3 GALNT10 HS3ST3B1 GMPR SCRN1 SPINK4 SEMA7A KIR3DL1 CD209 ITIH3 ICAM5 LPL CST3 CD38 KLK8 BLMH PDGFA DKK1 GSTA1 NOTCH3 NCK2 PPM1A PLTP TNFRSF11B MMP7 IFNLR1 NDUFS6 VASH1 CD200R1 HNRNPK RELT PIK3IP1 MFAP5 CD46 MSR1 CRIM1 SIGLEC7 ADM TBL1X TREM2 ST6GAL1 PDP1 CD163 CDKN1A PTPRF SSB FOLR3 LPO CPA2 SORT1 LSM1 TMSB10 CLEC4A IL7 RBKS DAPP1 TGFBR2 FAM3B IL33R VPS53 LRRC25 BAMBI OSM TIGAR FABP5 KDR ENTPD5 LAT2 CCL7 TACSTD2 LILRB2 ALCAM CES2 SLAMF7 COL6A3 FBP1 DDC SIRPA CDHR5 TNFRSF10B DDR1 MUC16 IKBKG MGMT BGN HEXIM1 MSMB SEPTIN9 WFIKKN2 TFPI PPP1R12A MEP1B SOD2 MAD1L1 ENPP2 LTA CEP85 LRP11 MAP3K5 HGF NME3 SLIT2 CTSV VTA1 SFTPD NFKBIE PLA2G1B LGALS3 CD84 PCDH17 WFDC2 CXCL13 PBLD USO1 LILRA5 THPO BID CA12 GP1BA PTPRS NPDC1 ENPP5 HSPA1A KLK12 CKAP4 IGFBP6 CDH17 AOC3 DIABLO SPRY2 CRTAM RILP IFNL1 NPY PDLIM7 SCLY FCRL6 MPIG6B LRRN1 CD5 SDC4 MARCO POLR2F USP8 NOS3 SNCG PLIN1 DSG2 CTSC RASSF2 ITGA11 CGA SCG2 LY9 GP6 RBP2 TGFB1 TIMD4 GZMA IL34 TNR MMP12 IGF2R AXL ICOSLG SLC16A1 TMPRSS5 KCNIP4 ELOA CD58 FMR1 NSFL1C RET DNAJB1 EFNA1 PIK3AP1 SERPINB9 SERPINB8 SMARCA2 VEGFA CRISP2 SSC5D ERBB3 MLN SCARB2 DNPH1 LY6D CD200 LXN CHGB ST3GAL1 IGFBP3 NECTIN4 NRP1 CD99L2 VCAN CD99 IL15 WASF1 STX6 FOXO1 CALB1 PADI4 SMAD5 MIA SNX9 CD69 CA4 CRKL MTPN CXCL1 SUSD2 KLK10 KRT14 ITGA5 PRDX1 C1QA BST2 ITM2A FKBP1B FABP9 CD63 HNMT FKBP4 IL4 MITD1 MPI KYNU LEPR NT5E IFNG SULT2A1 CRELD2 HLA-E NPTX1 CASP3 CXCL10 CD302 CD300LG ENO2 CXCL6 REN CA2 MPHOSPH8 VAT1 HAVCR1 CD4 SELPLG NOMO1 S100P SCARF1 ICAM3 CA14 LBR CCL17 SLAMF8 KIT CRADD PSME2 OSMR TNFSF13B TNFRSF13B QPCT ICAM2 HSD11B1 DLL1 SIAE OSCAR ANXA4 SELP MMP10 CLEC11A EGFL7 PLXDC1 FABP1 CA3 CASP1 LAMA4 SPINK5 NXPH1 CDC37 HAGH CLEC14A NCS1 GAL CTRB1 GLB1 DNAJB8 IL17D FUT8 LY75 PVR NCLN CLEC1A STXBP3 SULT1A1 DPP10 CNDP1 GFER L1CAM LILRB5 GPR37 DAG1 SDC1 THBD XG SIGLEC5 MMP9 HMOX2 EREG PTK7 IL6ST IL5RA CCL16 PAMR1 CST7 SIT1 CLC NCAN DPEP2 STC2 CCL14 CCL26 WARS1 LYN YTHDF3 ITGB6 RHOC PECAM1 SESTD1 FGF23 ANGPT2 CCT5 CDHR2 ERBB2 KITLG CPB1 PMVK HMBS EPHB4 GLT8D2 NUDT2 GUSB BSG VCAM1 CCS MFAP3 DLK1 DKK3 OGN SMPDL3A FLT3LG SH2D1A CXCL16 PRTN3 SIGLEC1 PLIN3 DUOX2 SMOC1 PGF EPHA2 COL18A1 BOC IL32 NBL1 SRP14 TGFBI RSPO1 CLEC4G IGFBP2 TARBP2 JCHAIN CD300C KLB IL36R ITGB1BP2 ANGPTL1 ROBO2 FCRL3 HPCAL1 KLK11 MME ADGRB3 CASP10 TRIM5 CHMP1A CRTAC1 MNDA TSHB ODAM PTEN CNTN3 DNER IL4R ASGR1 CELA3A NAAA PDCD1 LDLR KIRREL2 CTSL GPNMB PPY PCDH1 MMP1 SPOCK1 RRM2 SCP2 NGF CTSO TNFAIP8 TCL1A ARSB IRAG2 EDAR FCRLB NCR1 NEFL SCAMP3 TJAP1 STC1 FLT4 CRLF1 SRC TBC1D17 IL12B FURIN NOS1 CCL13 WASF3 C19orf12 CDH3 CNTNAP2 LGALS4 IGFBP7 ITGAV PTPRM CPVL CCL3 FXYD5 CLEC1B PDGFC FCER2 BCR WFIKKN1 CHIT1 DKK4 NPPC CIAPIN1 ENTPD6 STAMBP GDF2 CALB2 TPMT SIGLEC9 BTN3A2 GALNT7 PLPBP TXNDC5 BLVRB FADD CHL1 IL1R1 BCAN IL7R VEGFC CSF3 IL1B APEX1 LBP NRCAM MIF EIF4G1 MEGF9 SUMF2 NUB1 TAFA5 TNXB OMD IGFBP1 ENTPD2 SOD1 VWA1 PRTFDC1 CTSB REG1A CCN5 CAMKK1 HSPB1 HGS SPON1 NUDT5 SERPINA11 SEMA4C TFRC ESAM XRCC4 STK11 SMPD1 FCGR3B KYAT1 B4GAT1 METAP1 SCARA5 NID2 CD34 CXCL8 SMAD1 EDA2R RTBDN PLA2G2A CEP164 GGT5 SEZ6L PLA2G4A HK2 SLITRK2 NTRK2 RNF41 SERPINB6 GGA1 CRNN MZB1 ING1 CXCL17 TNC FAP CEP43 PSMD9 CXCL12 LEP CTSF MATN2 ISLR2 BIRC2 SELE GFAP SCARF2 F11R CTSH NBN LHPP SPINK6 EBAG9 MASP1 TNFSF11 PRKRA CNST OBP2B FCN2 NOTCH1 STK4 NTRK3 WAS GNLY CD14 PRSS27 CD27 F3 ATXN10 CCN2 KIR2DL3 GH1 PCSK9 KLK4 CLEC6A CDH5 GUCA2A IGSF8 IL17C LACTB2 MSLN S100A16 IL17A HARS1 MMP3 HAO1 CA1 NCF2 MYOC RETN NUDC DSG4 PILRA LRP1 DECR1 RAB37 TBC1D5 HYAL1 COMP GRPEL1 CLPP TP53INP1 KLRD1 CHRDL1 SH2B3 MEGF10 CHAC2 CCL8 CPE CORO1A PDCD5 PROK1 CDC27 LGALS1 PPME1 RP2 FUCA1 CTSD SIGLEC10 FCRL5 RASA1 CCN4 GGT1 TEK FCGR2B PODXL2 KLK6 FGFBP1 PTGDS CCN3 COX5B PRDX5 SIRPB1 PKLR INPPL1 ARG1 FCRL1 TNFRSF1B PQBP1 PLXNB3 NTF3 MAVS CSTB MESD DBI PRL ENO1 TANK CD207 CLPS CCL22 TNFSF12 TIA1 CDKN2D PFKFB2 MUC13 NID1 ACTN4 RARRES1 PDGFRB PARK7 THBS2 PLA2G15 SPON2 TNFSF10 APRT F7 TRIAP1 DPEP1 TNFRSF4 RIGI KRT19 FGF2 LTBR S100A12 MAP4K5 IL3RA SERPINA12 FOLR1 EFNA4 LGMN ERBB4 RARRES2 CDCP1 SCGB1A1 ANXA3 CLTA TNFRSF11A KIFBP ENAH CPA1 ROBO1 TIE1 CCL27 LTBP2 MVK NRP2 TNFRSF8 GCG CHEK2 IL19 IL10 NPTXR DCTN1 BAX PSPN TNFRSF1A PTX3 DPY30 PROC CCL4 PDCD6 GSTA3 IMPA1 STX4 NPPB VAMP5 AGXT TIMP3 FCGR2A VPS37A VSTM1 PREB MCAM MB MOG CD300LF SUSD1 EPHB6 ITGAM FHIT PTS LAG3 TST LYPD3 CD1C TIMP1 DDAH1 CD59 PDCD1LG2 DPP7 VWC2 TSPAN1 DBNL MGLL CPXM1 SORD ISM1 PODXL HMOX1 TFF3 GOPC PLA2G10 AGR3 INHBC GZMH SNAP23 F2R CCL15 CA5A S100A11 COL9A1 SAMD9L ANGPTL4 ULBP2 NFASC JAM2 IFNGR1 CDSN CRHBP VTCN1 PAEP FRZB FEN1 TXLNA GPC1 CNTN4 FETUB HAVCR2 ITGB5 C4BPB KLK13 ENG PLXNB2 THBS4 PPP3R1 MDK TXNDC15 TPSAB1 SORCS2 ITGB7 MMP8 PAK4 SEZ6L2 ERBIN CA9 DARS1 UXS1 PRTG CLEC10A
